Paper: PMC9880059
Gene lists read by software from the paper's tables and supplementary files (Rummagene). Names were converted to human gene symbols, whatever the organism studied; row order is not kept.

Column: fmed-09-1075465.nxml--Primer
Caption: a home keeper gene. The primer sequences used in this experiment were listed in **Table 1**  RT-qPCR Primers used in this studyGLUT1PFKFB3PKM2CPT1ACPT2MCADGAPDH
Genes (6): CPT1A, CPT2, GAPDH, PFKFB3, PKM, SLC2A1
